Paper: PMC7301201
Gene lists read by software from the paper's tables and supplementary files (Rummagene). Names were converted to human gene symbols, whatever the organism studied; row order is not kept.

Column: main.nxml--Marker
Caption: used to evaluate baseline levels of immune activation (Table 2, Table 3, Table 4, **Table 5**)  Antigen-Specific Lymphocyte Response Flow Cytometry Antibody PanelLive/deadCD3CD4CD8CD19CD45RACCR7IL2IL4IL10IL17AIFN-γTNF-⍺
Genes (8): CD8A IL10 CD4 IL4 CD19 CCR7 IL2 IL17A
